Paper: PMC12427677
Source: Rummagene, which extracts columns of genes from supplementary tables. Genes are given as human symbols even where the study used another organism, and not in the table's order.

Column: cells-14-01322.nxml-Table_1-Ligand
Genes (9): CNTF ATP8A2 NGF BDNF GDNF VEGFA SERPINF1 NTF3 NTF4
